Source: Rummagene, which extracts columns of genes from supplementary tables. Genes are given as human symbols even where the study used another organism, and not in the table's order.

Genes (17): ABI1 BCAS3 DENND11 DOCK5 FFAR2 GBP1 GBP2 HEXD KCTD9 MLST8 OLFM3 POMP PPM1D RAB26 TLE1 TOP1 TRAF7
Column: msae009_supplementary_data.pdf-0-Gene_1

Genes (23): ANXA11 ATCAY BMP4 CD22 CHID1 CUBN DPYD EIPR1 FEZF2 FFAR2 KCNJ5 LGI3 LSAMP NECTIN1 NINL NRTN OXLD1 PARD3 RGS4 RYR2 SKIL SP2 ZBED1
Column: msae009_supplementary_data.pdf-3-LPAR1

Genes (22): APH1A AURKAIP1 CCNL1 CD2BP2 CNNM1 CPNE5 DAB1 EAPP EOMES FAT1 KANK4 KIF19 MORN2 MXRA8 PAX9 PCID2 PLA2R1 RBM33 REEP1 RSBN1 TOM1 TRIQK
Column: msae009_supplementary_data.pdf-4-NPY

Genes (19): ACTC1 CABP5 CADM4 CDC7 CLK4 EDEM2 EIF3C FTO GALM KCNH7 NAV1 PATJ PLA2R1 PLAG1 PROZ RADIL SKIC3 TOP2B TTC27
Column: msae009_supplementary_data.pdf-5-DOCK3

Genes (21): ACTN2 AP2A2 CLN3 CNGA2 CUL4A DMXL2 LCMT1 LY75 MAPK3 MUC5B NECTIN1 NSD1 OXSM PALLD PAX6 PNPO PTPRM RAB2B RNFT1 TBR1 TYRP1
Column: msae009_supplementary_data.pdf-6-PKN2

Genes (19): ACACB CDON CNGA2 DACT3 GLDN GTSF1 HSPA9 KANK3 KIF1B MAST2 NCAM2 NSD1 OTOF RRAS STK33 THOC6 UBE4B UBP1 ZG16
Column: msae009_supplementary_data.pdf-7-POL3

Genes (21): AFF3 AHCTF1 AMER1 ASB12 CPT2 DBF4 DNAI2 DRC1 EYA2 FEZ1 INSM2 NFKBIA NGLY1 PANX3 PLAC9 PUS3 RHPN2 SSH1 TOX4 TTC33 VEPH1
Column: msae009_supplementary_data.pdf-8-RTJK

Genes (19): ARSK BNIPL C1QA C1QB C1QC CAP1 CIART HYLS1 MAG MTHFS NGB PROCR PRUNE1 RAD50 RPTOR RUNX1 SPECC1 SUPT5H USF2
Column: msae009_supplementary_data.pdf-9-RGPA1

Paper: PMC10835340
